Source: Rummagene, which extracts columns of genes from supplementary tables. Genes are given as human symbols even where the study used another organism, and not in the table's order.

Genes (89): IGF2, U2AF1, NFKBIA, PAX5, H3C8, TOP2A, KRAS, MITF, THADA, IRS1, TBX21, GID4, PTPRS, SH2D1A, CD79A, RHEB, SRSF2, B2M, ICOSLG, ATRX, STAT6, MYC, YAP1, GREM1, PIK3R2, VEGFA, DOT1L, AR, KLRC1, HLA-A, ETS1, EPHA7, BCL2L1, DAXX, ABCB1, GSTT1, CEBPA, QKI, CSF3R, CBL, FOXO3, SAMD9, OCA2, FANCG, FGF14, NOTCH4, PAK1, PRKDC, BIRC3, FGFR1, TBXT, H3-3A, ZAP70, H2BC5, SOX9, INHBA, DICER1, RAB35, MAGI2, XPC, KIF6, RPS6KB1, SETBP1, ASXL1, SMAD3, MAP3K14, PMS1, SMO, FUT1, PPP2R1A, CYP2D7, AKT2, E2F3, PDGFRB, CUL3, CCNE1, PIK3C2G, GABRA6, EML4, JAK1, FLT1, NSD2, ERCC3, LATS1, CDK6, KDM5A, MDM4, ABRAXAS1, TRAF7
Column: 12890_2024_3026_MOESM1_ESM.docx-0-SNV_INDEL_and_CNV_related_genes

Genes (87): RAC1, TBX3, NPM1, CDK8, H3C1, EED, PIK3R3, MAPK1, DIS3, SETD2, TSC1, SRY, FGF19, FUT1, ERCC4, CBLB, CD79B, PIK3C3, JAK2, AURKA, ABL1, NKX2-1, SHANK2, XPO1, MST1, BAP1, CENPA, NSD3, CSMD1, EPHB1, FOXP1, OCA2, RBM10, FLT3, ASXL2, KLRC2, KDM5C, AKT3, RAD52, BLM, TLX3, SAMD9L, PAK3, NCOA3, MYCL, ETV1, IRS2, H3C10, IGF2BP3, CIC, GALNT12, BTG1, HLA-B, ARAF, MED12, DPYD, RPS6KB2, UGT1A1, NTRK1, FGFR2, H3-3B, ZFTA, ZBTB7A, KIR2DL4, GRIN2A, ID3, CD274, PAX7, PDK1, DCUN1D1, TBXT, CUL4B, GLI1, BCL2L11, SNCAIP, CYP4F3, PTPRT, EMSY, SPEN, RHOA, LATS2, INPP4A, TERT, PRPF8, MALT1, VEGFB, TENT5C
Column: 12890_2024_3026_MOESM1_ESM.docx-0-SNV_INDEL_and_CNV_related_genes_1

Genes (83): CUX1, CIITA, NTRK2, TET1, CCN6, PPP6C, CDKN1A, ALK, RAD21, STAG2, KIR3DL2, FUT1, OCA2, NCOR1, IDH1, CHD1, PRSS8, KDM6A, EGFL7, FGFR3, GNA11, MAP2K1, H3C2, H3C11, PNRC1, TP63, AURKB, XRCC1, RPTOR, GRM3, ASXL3, FLT4, CBLC, C8orf34, UMPS, MLLT3, BCL2L2, ERBB2, BTK, TBXT, NKX3-1, ERCC5, RICTOR, SHQ1, CD276, SMARCA4, PDPK1, MEF2B, PIK3CA, ARFRP1, STK40, ITK, MST1R, GATA1, DTX1, INPP4B, NQO1, ETV4, ZNF217, DNAJB1, TMEM127, ABL2, PAK5, LEF1, CDA, PIM1, MYCN, SOCS1, H3-5, RECQL4, SF1, ELOC, IKBKE, MAPK3, CSMD3, HNF1A, KLRK1, JAK3, PAX8, SPI1, FGF23, DDR2, EP300
Column: 12890_2024_3026_MOESM1_ESM.docx-0-SNV_INDEL_and_CNV_related_genes_2

Genes (83): PLCG2, ERG, IKZF1, CD28, BCL6, GNA13, CBR3, PGR, SMARCB1, MAP2K2, RSPO2, SPOP, RAF1, KDR, RAD50, TCF12, H3C12, BRAF, CDKN1B, ETV5, REL, RIT1, SDHAF2, OCA2, IDH2, FAS, STAT3, TET2, NEGR1, ACVR1, DNM2, CXCR4, BBC3, GATA2, TP73, SLC19A1, FRS2, PRDM1, HDAC1, JUN, ERBB3, SUFU, FUT1, XRCC2, NTRK3, ALOX12B, TSHR, VTCN1, DUSP22, ITPKB, TMPRSS2, INSR, TBXT, USP7, SOD2, ARID1A, NONO, FOLR3, H3C3, NR4A3, CREBBP, FGFR4, LMO1, AXIN1, PIK3CB, MYD88, FGF3, KMT2A, MPL, ZNF703, GSK3B, CTCF, CALR, FANCC, SF3A1, CDC73, CHD2, MTHFR, ATG2B, DDX3X, HOXB13, PBRM1, MAX
Column: 12890_2024_3026_MOESM1_ESM.docx-0-SNV_INDEL_and_CNV_related_genes_3

Genes (77): TBXT, ANKRD11, TFE3, ETV6, OCA2, TTK, IFNGR1, NUP93, PDCD1, MTOR, STAT4, POLR1G, NRAS, BCOR, ZRSR2, FOXA1, KLF2, NOTCH1, CHD4, SLIT2, KEAP1, GNAQ, DNMT1, FAT1, RAD51, MYOD1, GATA3, ERBB4, FGF4, ARID1B, HDAC2, ERRFI1, SOX10, H3C14, CCND1, USP9X, MCL1, CRKL, EPHA2, SUZ12, LRP1B, H3C4, XRCC3, DYNC2H1, FUT1, RELA, ACVR1B, TCF3, SPTA1, CYLD, TNFAIP3, SF3B1, PREX2, PRKN, BCL10, IRF1, IL10, KMT2B, MRE11, RNF43, EIF1AX, TPMT, CARD11, FANCD2, ATG5, CTLA4, PIK3CD, HRAS, RANBP2, SMARCD1, DDX41, MAP2K4, GSKIP, PLK2, RUNX1, PHF6, FUBP1
Column: 12890_2024_3026_MOESM1_ESM.docx-0-SNV_INDEL_and_CNV_related_genes_4

Genes (71): PMAIP1, BCORL1, PPARG, KLF4, SMC1A, ANKRD26, KMT2C, GNAS, CD58, ERCC1, FBXW7, ROS1, FOXL2, SLX4, CDKN2B, EIF4A2, MFHAS1, GSTM1, PHOX2B, IRF2, KEL, TNFRSF14, HGF, CRLF2, SOX17, NUTM1, BCL11B, ARID2, TGFBR1, DHFR, IGF1, TYMS, MDC1, TCF7L2, GATA4, PRKAR1A, NOTCH2, CHD8, CCND2, CASP8, FUT1, TRAF2, EPHA3, RARA, RUNX1T1, PIK3CG, SYK, NRG1, EWSR1, FGF6, CTNNA1, MAP3K1, H3C13, DNMT3A, STAT5A, SRC, PTPN11, SGK1, FYN, HSD3B1, LYN, IL7R, H3C6, ESR1, TBXT, AXL, PARP1, OCA2, FANCE, CYP19A1, PDCD1LG2
Column: 12890_2024_3026_MOESM1_ESM.docx-0-SNV_INDEL_and_CNV_related_genes_5

Genes (70): TOP1, EIF4E, H1-2, ATR, FGF10, SMC3, PML, CCND3, SRP72, PAX3, HSP90AA1, INHA, STAT5B, CBFB, EZH2, GPS2, NOTCH3, PRKCI, H3-4, TBXT, LZTR1, MDM2, TGFBR2, ARID5B, PIK3R1, RASA1, MAP3K13, TRAF3, H3C7, CD74, MGA, SOX2, EPHA5, BCR, ETNK1, BRD4, DHX15, CYP2D6, CSF1R, FGF7, KMT2D, AKT1, OCA2, RYBP, NSD1, GSTP1, FANCF, CDKN2C, SH2B3, PPM1D, BCL2, FLI1, GATA6, TEK, PIK3C2B, FUT1, PTPRD, KLHL6, IGF1R, FOXO1, COP1, KIF5B, SMAD2, ERCC2, MYB, CTNNB1, RPS6KA4, DNMT3B, NFE2L2, IRF4
Column: 12890_2024_3026_MOESM1_ESM.docx-0-SNV_INDEL_and_CNV_related_genes_6

Genes (13): SSX4, ROS1, ABL1, EMILIN2, NTRK1, FGFR1, COL6A3, MAML2, CAMTA1, FOXO3, TPM4, PAX3, ZC3H7B
Column: 12890_2024_3026_MOESM1_ESM.docx-1-Soft_tissue_sarcoma_related_fusion_gene

Genes (13): SEPTIN7, FGFR2, NTRK2, CREB1, CARS1, MBNL1, ALK, FOXO4, VGLL2, ERG, ZFTA, STAT6, PAX7
Column: 12890_2024_3026_MOESM1_ESM.docx-1-Soft_tissue_sarcoma_related_fusion_gene_1

Genes (12): ASPSCR1, TAF15, FUS, ETV1, PDGFB, VIM, NTRK3, CREB3L1, MEIS1, SMAD3, FGFR3, CCNB3
Column: 12890_2024_3026_MOESM1_ESM.docx-1-Soft_tissue_sarcoma_related_fusion_gene_2

Genes (12): CREB3L2, WT1, PDGFD, TCF12, SRF, ATF1, CIC, NAB2, GLI1, ETV4, NUTM2A, FLI1
Column: 12890_2024_3026_MOESM1_ESM.docx-1-Soft_tissue_sarcoma_related_fusion_gene_3

Genes (12): NCOA1, ATIC, TFE3, NUTM2B, WWTR1, ETV6, CITED2, FOS, CSF1, SS18, HEY1, RAF1
Column: 12890_2024_3026_MOESM1_ESM.docx-1-Soft_tissue_sarcoma_related_fusion_gene_4

Genes (12): FOSB, DDIT3, RANBP2, NCOA2, EWSR1, OGT, TFG, INO80D, CLTC, SSX1, BCOR, YAP1
Column: 12890_2024_3026_MOESM1_ESM.docx-1-Soft_tissue_sarcoma_related_fusion_gene_5

Genes (12): PATZ1, COL1A1, NR4A3, DUX4, BRAF, FOXO1, TPM3, RET, YWHAE, SSX2, KMT2A, FEV
Column: 12890_2024_3026_MOESM1_ESM.docx-1-Soft_tissue_sarcoma_related_fusion_gene_6

Paper: PMC11075317
